Paper: PMC12643517 (part 1 of 2)
Gene lists read by software from the paper's tables and supplementary files (Rummagene). Names were converted to human gene symbols, whatever the organism studied; row order is not kept.

Column: jciinsight-10-196018-s215.xlsx-Timecourse_heatmap_clusters-Gene
Genes (628): CALB1, ABT1, NKIRAS1, STAU1, SETD9, CSF3R, EIF3H, ZNF33B, DCUN1D4, IARS1, VSIG10L, TCF7, SIGLEC9, HSD17B8, POLR2E, NUBP1, BCL2A1, SLC15A3, SAMSN1, ZNF14, ZNF525, NINL, TUBE1, ALYREF, NPIPB7, POLR2C, TACC3, TXNDC12, KIZ, CST7, SLA, RNF225, KIF21B, CLCA4, ZIK1, ELMO1, CYTH2, MAPK15, CLBA1, WASF2, ITGAM, PSMC4, KHSRP, METTL4, VAPA, SSBP2, TIA1, EVI2B, CLMB, ARL6IP1, AIF1, SLC25A29, CAMK1, RPA1, FCAR, TPRA1, GPBP1L1, QRICH2, FCN1, ESPL1, IL12RB2, EIF2D, ENTREP1, ITGB1BP1, IL20RA, TMPRSS11E, KRT78, STK10, TNFSF8, ZNF69, RAB4B, CA4, CLDN22, CTRC, TMBIM4, YME1L1, EFCAB11, CETN3, IRX6, USP25, SCNN1D, LYLDT1, GTF3C5, HRH2, DAB1, PHACTR1, TRIM26, PPP2CA, TXNDC16, MEIS2, LRRC7, ITGB2, JAK3, GAPT, SH2B2, NAP1L4, RIN3, KHDC4, MICU1, INA, C11orf96, NCF4, LST1, PDIA5, DGKZ, FBRS, XRCC3, DCAF8, SCN4B, SIGLEC14, IL1RN, E4F1, ZMPSTE24, YWHAG, FUS, HSPA6, SRSF1, PIK3R5, CATSPERD, STAP1, MT-ND6, HIRIP3, SPRR3, MOB1B, CCDC32, DNAJB6, TOP1, UROD, EPHX1, UBE2N, UBE2J2, SLC25A3, PRKAG1, SAMD4B, GREP1, GTF2I, RBCK1, HYPK, PIK3AP1, ESCO2, SPMIP5, MT-ATP8, SLC5A9, DBP, LCP2, TPRG1L, COL28A1, NFKBID, VPS39, ZNF3, FCGR2A, SNCA, GNA11, PREP, RNH1, ABCC4, IVL, ELP1, TAF5L, PSMD8, SPC24, TSNAX, IQCN, PPP5C, TLR8, OPHN1, KIF26A, TMEM237, FAM161B, SPAG4, ARHGAP25, NFE2, TSPAN9, IL1A, USP33, GPBP1, KRT13, GTF2IRD2B, SMKR1, ELF3, SDCCAG8, SCARF1, MYCBPAP, PHC3, CD79B, ATP6V0C, MARK3, RBM12B, ORM1, TLE4, BEST4, CLEC4D, MOB3A, TCHH, CEP44, GCA, VWA3A, FAM3C, SIGLEC1, ZNF630, ELF2, SLC6A13, LRRK2, GSK3A, GPR39, TAF7, SIK3, PREX1, EHMT1, THRB, WAS, SGCB, NACA2, EHD1, CUL3, ZFR, LRP6, RB1CC1, AMOT, RGS19, ATRAID, XPO7, CALM3, GNB1, SDR9C7, AP3D1, NLRC4, HCK, SENP8, NCOR1, SENP3, ABHD16B, GCC2, FOXG1, MAT2B, GTF2E1, SF3B6, GNG5, IL2RG, OLFML3, PABIR3, PEX2, NLRP3, EAPP, MST1, GSTA2, RAB5C, CSPG5, LYPLAL1, CYTIP, RAB8B, ARL6IP6, PPIF, LTB4R2, MRFAP1, SLC44A5, CCDC150, DAPK2, SDR42E2, TCF7L1, SERPINA6, SERBP1, IST1, PKIA, USP21, FBXL22, BUD31, UPK3BL1, GPR137, ZNF772, EIF4A1, EXOC1, ATP5F1A, KPNB1, XPNPEP3, NDUFA5, NBR1, SLC11A1, SIRPA, LSP1, BACC1, TMEM230, PTS, TLR4, GOLGA2, PRKAR2A, PTPRE, NMNAT3, TMEM219, BMPR1B, ZNF181, USP53, HDGFL3, C12orf76, TAF1, ISOC2, LSM14B, GMIP, SLC35A1, AURKB, GULP1, NRM, LRPAP1, FOXM1, STING1, GANAB, ARHGAP15, CAGE1, WBP1, MYBL2, CFAP410, CENPF, VWDE, CLDN25, TNFSF14, CSF1R, ACKR4, MPP1, TCF23, CENPP, LILRB2, DSC3, SH2D3C, CD53, STIP1, NRBP2, FCRL4, POLR2M, RASGRP4, C5AR1, TMCC3, SCP2, DPEP2, PHB2, STAB2, PIAS1, ARHGAP45, PRPS2, CEP55, RBM27, BEST1, SNX10, SPART, RGS18, HSD17B13, OPTN, NPTN, NLRP6, HPSE, CD109, LMNB1, DSC2, BMP6, PRKAB2, DGUOK, RING1, KHDC1, C19orf38, ACTR3B, NPNT, ETNK1, MIX23, DDX19A, PLP2, IDH3G, AASDHPPT, SNW1, UBAP2L, RNASEK, LYVE1, SERPINA1, ADAMTS1, GGA1, NAT1, SEC22C, PPP1R18, COMMD7, LIPN, ZFHX3, PDHB, SLC39A2, DMTN, RAB28, KDM2A, NFIA, DHX57, CDC50B, STAB1, BDH1, UBA1, NTN5, PMS1, GTSE1, SNRPE, SPI1, SAP25, LAPTM5, EPB41L1, GAPDH, NAIP, ACP1, ZFAND6, MIMS1, EVA1C, IKZF4, GNG12, H2AJ, PLXNB1, C12orf57, SBSN, ABHD14A, PECAM1, ITLN1, KIAA0825, CAMK2N1, UBE2L3, ITPRIP, LCP1, DHDH, IL18RAP, CLCN3, SIGLEC10, RUMY1, NFX1, ZNF782, GUCA1B, AGPAT2, SKAP1, RASSF3, CD83, SAMD9, TRIP4, TMEM272, FSCN1, NRG4, POLA2, SPIB, FEN1, HOXA1, H2AZ1, GNPTG, KDM6B, RNASE4, PRRC2A, NCR1, ELP2, EIF3D, SIRT5, HDAC1, CENPI, PIEZO2, NAALADL2, ZNF385D, HK3, RRM2B, GMFG, CLTA, MNDA, E2F2, ZFAND4, NR2F1, RUBCNL, MRPL55, OLIG2, SDHA, ITGA5, UXT, SIRPB1, CCT7, TNFSF15, EXOC3L1, TAGAP, ADAMDEC1, C16orf89, RBM42, LITAF, ACBD5, DOK3, C8orf82, FAM25A, MEFV, TOP2A, ITPA, AP2M1, PIGU, TSTD1, ADAM8, KRTDAP, SLC25A11, RNF227, PPM1G, OR2M3, ARHGAP24, SLC24A4, SIGLEC5, SLC25A24, FAM216A, KNL1, MRPL44, GPR143, STAT5A, RGL4, MFSD1, FCGR1A, POLR2A, PSMD3, FGL2, MCEMP1, ERAL1, CDA, LSM14A, TRIR, DNAH14, ERLIN2, TMEM9, HILPDA, MESP1, SCUBE3, GTF3A, FGGY, CMKLR1, IRAG1, CD37, ARID3A, SPTSSB, GNG2, ATP5MG, ZNF319, LILRA5, PILRA, PSME3IP1, LRP5, BRME1, PSMC3, ARHGAP9, ATF5, NDN, MXD1, AMPD2, PLXNC1, MTARC2, ACTN4, TRIM28, ZNF114, MTCH1, PITPNM3, TRAF3IP3, TRIM73, EIF2S2, USP47, EIF4ENIF1, PIAS3, NUMB, CALM1, ARHGAP30, AKAP10, TYROBP, CD8B2, UBE2C, SIPA1L3, UPF3A, MAP1LC3A, FYB2, RPH3A, TYMS, EGR3, COTL1, PYURF, CCT8, NMI, ABCB9, FGR, HERPUD1, ZNHIT2, STK32C, TMPRSS11D, TRAPPC4, NPR3, KIAA2013, BCL9, PRDM1, GIPR, ZMAT2, H2AC17, CFAP47, TMEM50A, PRKACA, EIF3G, FER1L5, H2BC8, DHRS2, PGGHG, MAOB, UBE2V1, RNF222, RCSD1, TAF1B, LYPD3, NRG2, H2BC4, CLEC4E, GCSH, NIBAN2, CD209, ANKZF1, TMIGD3, MAP3K13, PHB1, HTD2, NFIB, DYSF, MGAT4C, DCTN3, EREG, PRPS1, PEAK3, USP49, ZEB2, PCCA, SYT5, CTBP2, EVI2A, CUL5, LIMD2, JSRP1, FUT7, VWA8, PDLIM7

Column: jciinsight-10-196018-s217.xlsx-PC1_contribution-Gene
Genes (427): AMPD2, HLX, COTL1, TF, RPTN, CYTIP, SCGB3A1, SRGN, F8A3, STATH, LCP1, KRT14, SIRPB2, CPA3, LOXHD1, SPP1, GCA, TP63, SPRR1A, CXCR2, NPIPA8, BCAT1, CXCR1, POSTN, DKK3, FLI1, KLK6, SLC23A1, TMPRSS11E, DUOX2, MS4A1, CXCR4, KCNJ16, LCP2, ADAM8, FCAR, LIN7A, BIN2, CD53, TREM1, CHP2, IFITM2, FMNL1, TPSD1, IRAG1, FCGR3A, IL18RAP, CLEC12A, CD36, KRT13, BCL2A1, FFAR2, CYP1A1, NAMPT, CCL20, SIGLEC14, RHCG, FERMT3, FOXI2, ECM1, FHOD3, PEDS1-UBE2V1, CYP2A6, LILRA6, ALOX5, MNDA, S100A7, LILRB3, SERPINB11, MUC5B, PRKCB, SIK1, LMNB1, EVI2A, TYROBP, ADORA2A, KRT24, LRRC25, HBA2, HLA-DQA2, GSTA2, ARHGAP30, AMY1A, CCRL2, FGR, NELL2, KLK13, ALOX15B, RARRES1, SLC22A16, ARHGAP9, NR4A3, CCL3, THEMIS2, CD93, DUSP1, APOBEC3A, KRT16, LILRA5, SNX10, DEFB4A, HCAR3, GATD3, ASCL3, GLT1D1, CLEC7A, ERAP2, ICAM1, FCER1G, AIF1, DGAT2, MUC2, CMTM2, HCAR2, PLAUR, ST3GAL2, DYSF, ITGAX, IVL, LILRB2, ITGA5, HSPA6, MDGA1, FN1, FCGBP, CEACAM4, C3AR1, SAMSN1, BIVM-ERCC5, SH2B2, RASSF2, TMPRSS11B, TNFRSF10C, SEC14L3, CASS4, CXCL10, PTPRE, CGREF1, CSRNP1, C5AR1, TMEM265, PLAU, IDO1, ADAM19, CXCL2, RAC2, EVI2B, OLR1, ZBTB16, MPP1, TNFSF14, PPP1R18, CSF2RB, AQP9, FOS, CHI3L1, SLC26A4, C1QL2, SYT5, CXCL9, PIK3R5, TREML2, MXD1, CST7, TRIM31, HK3, CR1, JCHAIN, RGS2, TSPAN11, DOCK2, TBC1D3C, APOBR, NLRP3, CXCL1, HLA-DQB1, LMTK1, NCCRP1, PADI4, HRH2, CDA, LAPTM5, TNIP3, SPRR2A, SKAP2, SAA2-SAA4, RGL4, CYTH4, TPSB2, ITGAM, FYB1, ALOX5AP, LTF, CLEC4E, CSF3R, LY6D, SLC2A3, ITGB2, HBB, THBD, CDSN, NCF1, HP, HSD17B13, S100A8, CRNN, CXCL3, PROK2, FCGR2A, RASGRP2, SOD2, PTPRC, LST1, APBB1IP, HBA1, SAA2, COL28A1, GLIPR1, IL1B, DMBT1, MCEMP1, SSUH2, PFKFB3, TMPRSS11A, SLCO4A1, STC1, PHACTR1, PILRA, COXFA4L3, EGR3, RNASE1, PHOSPHO1, TNFAIP6, FGF14, GNG2, SPRR2F, CRCT1, TAGAP, CORO2B, SLC9A3, SLURP2, GBP3, ARHGEF35, NFAM1, LILRA2, OSBPL6, NPIPB15, CD14, CEACAM3, SIRPB1, SPINK7, LOC102724594, SPRR2E, LIPN, RUBCNL, CCR1, ADGRE2, MUC7, CD300A, PADI2, OXTR, KLHDC7B, HAL, CREB5, TNFRSF1B, SLC7A5, LYPD3, FOSB, PROS1, CPA4, CST1, TBXAS1, ADGRG3, TPSAB1, MAFF, SLC5A5, A2ML1, SIGLEC9, RGPD2, IGSF6, SLA, HCK, MYCT1, PAMR1, PTGS2, CCL4, PDE4B, OSM, KRT6B, P2RY13, PECAM1, TYRP1, IL1RN, SPRR1B, EGR1, TBC1D3L, LRRK2, FCN1, HAS1, FPR1, KRT6A, ADA2, COL3A1, DUOXA2, SELL, UBD, ARHGAP15, PSCA, ISLR, JAML, GMFG, EDN2, CYP1B1, H2AC18, ICAM3, CD48, ADM, EMP1, IL1R2, DCT, LCN2, PLXNC1, ADGRF5, DOC2B, CLEC4D, DUSP2, MEFV, LAT2, CLCNKB, FLG, LGALS7, HLA-DRB5, HLA-DQA1, GBP2, RGPD1, CCL3L3, TMCC3, SNX20, S1PR4, SPRR2D, CSF3, DOK3, JUNB, FCGR3B, NCF4, CXCL5, PREX1, SIGLEC10, CACNA1H, FPR2, SASH3, GSTM1, PLK3, MYO1F, PGLYRP1, GADD45B, BPIFA1, RASGRP4, NFE2, CCL4L2, GPR65, TNFRSF6B, RYR3, G0S2, SCGB1A1, SERPINA3, SPI1, C6, SIGLEC5, FCGR1A, CD83, TLR4, RGS18, DPEP2, TGM3, COL1A2, MME, WIPF1, CXCL8, AMY1C, S100A9, LTB, RELT, NOS2, PAG1, C1orf141, RGPD6, NLRP6, TLR8, LGI1, WAS, CD177, LILRA1, SOCS3, S100A12, BPIFB2, EGR2, THBS1, CD37, HSPB8, PLEK, NLRP12, CORO1A, ZEB2, APOE, MAL, TBC1D3D, SAA1, KLK7, TNFSF13B, SPRR3, GJA4, JAK3, MMP9, TMSB4Y, KRT78, MMP25, ADGRE3, SCEL, C4B, ZFP36, FGL2, VNN2, SLC11A1, SBSN, CD300E, PRSS27

Column: jciinsight-10-196018-s218.xlsx-Timecourse-Gene
Genes (528): AP4E1, ITGB2, TREML2, RIN3, BST1, ZNF181, ZNF438, MCOLN1, FES, RPL24, USP15, LAT2, RASGRP2, VKORC1, NABP1, TNFSF15, BMP6, ITGAX, RFLNB, PTGS2, NLRC4, SMCHD1, SELPLG, SPNS1, GK, MYO1F, GBP5, ADGRG3, PPP1R15A, PBX2, IL18RAP, LILRA2, ARHGAP9, CLEC4A, FGL2, EBAG9, CCL3L3, MAP7D1, CREB5, SASH3, EIF3G, TREM1, CXCL16, VASP, PECAM1, TNFRSF1B, SLC11A1, LITAF, SLC1A5, RTN3, IL4R, LASP1, PILRA, RELT, MDM2, RAB8B, XKR8, HHEX, SHKBP1, AMPD2, SMN2, BTBD19, PTX3, RGS18, SLC7A7, LILRB2, ATP6V0E1, STK10, MMP25, FYB1, MARK2, TET2, LRRK2, DOCK2, C16orf89, RPL4, RENBP, TNFSF13B, CSGALNACT2, SIGLEC10, VNN2, HLX, YPEL3, SPI1, TPM3, CDKN2D, OLIG2, TGFB1, LAPTM5, OXSR1, INSL3, CBL, MCEMP1, LSP1, HK3, CHD1, CPPED1, ABTB1, NCF4, NIF3L1, ALDH6A1, JAK3, GCA, PTPRC, FTO, FPR1, RGS19, LILRA1, REM2, CLEC4E, CSRNP1, MEFV, AOAH, CSK, MYD88, ISOC2, SNCA, NCF1, IFITM2, BCL3, RGL4, PRMT2IP, ADORA2A, MCTP1, ARHGAP4, GLT1D1, SIGLEC9, PLAUR, MAOB, MBTPS1, PCBD2, R3HDM4, IL18R1, IRAK2, TYROBP, ZNF112, SPDYA, GPR132, ITPRIP, CXCR2, ADAMTSL4, SIRPB1, GAB3, ZFP36L1, AGAP2, FGD3, ZNF25, CD14, IL1A, TBXAS1, CXCL8, SIRPB2, TNFRSF8, PIK3R5, RASGRP4, ZFYVE21, SLC25A37, FFAR2, HPSE, CDC50B, PBXIP1, PGGHG, CAPZB, CARD16, SSTR3, CSF3R, RPL5, KDM6B, DGAT2, OSM, RARA, CYTIP, NFE2, HAL, LCP2, ROGDI, TNFAIP6, CCRL2, NLRP6, MBOAT7, RPS5, SELL, CASP5, LIN7A, ADGRE3, PLXNB2, RPS3A, STAT5A, POU2F2, PHB2, SEMG1, NFKB2, NAMPT, EIF2D, S100A12, TCIRG1, PADI4, LMTK1, KLC4, THEMIS2, XPO6, DOCK5, PLPPR2, CLEC7A, DHRS4, TNF, MRPS2, RAB5C, TSEN34, RASSF5, APBB1IP, ZYX, CD37, MAPK3, LDHD, PAG1, LILRA5, GMIP, MPP1, PCBP1, PSTPIP1, P2RY13, C1RL, CD83, SOD2, TNFSF14, ANKRD13A, MRPL16, MRPS25, ARID3A, ARHGAP25, PMVK, SNX10, EPHB1, JAK1, BCL2A1, WASHC3, STAT6, FUT7, CCL3, PADI2, YBX1, PNPLA4, GATAD2A, KCNJ15, PGLYRP1, CXCR4, SYNJ1, CORO1A, SERPINA1, BOD1, LMNB1, SBNO2, SELENOI, SCARF1, FGR, GRINA, GATM, S1PR4, TLR2, MXD1, MYO7B, TSC22D4, DOK3, USP38, MSN, ARHGAP30, EFEMP1, ZNF879, AKIRIN2, ADGRE1, TRIM25, PTPRE, TOMM7, ELL, FLI1, EHD1, AIF1, ZFP36, APOBR, RGS2, VPS9D1, ZEB2, OSCAR, SIRPA, CFL1, MAP1LC3B, ECSIT, COTL1, FOS, SLC2A3, PROK2, CNN2, ICAM3, MAP4K4, RPH3A, RCSD1, CRTC1, KLHL33, TRAP1, DDX50, LRFN1, CWF19L2, WIPF1, ABCA7, FCGR3B, SRGN, PARVG, C5AR1, ORM1, MAST3, MTHFS, KHDRBS2, SKIC3, LST1, LACTB, MXD3, APOBEC3A, RAC2, ACSL1, RASSF3, DOCK11, HSPA6, NOP10, TNFRSF10C, NTNG2, CEACAM3, XRCC3, SCIN, ALDOA, ITGAM, FPR2, BIN2, MNDA, WAS, LBR, HRH2, CMC4, SH2D3C, IVNS1ABP, TM6SF1, LILRA6, FCGR2A, RUBCNL, CD48, GPR37, PPP1R18, SLC15A3, ARAP1, TEKTIP1, NFAM1, RNASEK, RPL15, PEAK3, CD53, TLN1, SLC12A6, UNK, MVP, CSRP2, PRAM1, MUC3A, NDEL1, CDA, ICAM1, AQP9, TSTD2, QPCT, PIK3CD, ZNF76, IL2RG, SH3BP1, GNAI2, SLC35A1, GPR84, C12orf57, MME, CD300A, LIPN, RNF149, NINJ1, NFKBID, SORBS3, SH2B2, PTAFR, NDUFAF2, LCP1, SLA, PPIF, FCAR, HCAR3, ZNF484, P2RX1, ADAM8, ITGA5, PLEKHO2, OXER1, DENND3, GPR65, RHOA, ADM, IGF2R, GLIPR1, PPP2CA, SCLT1, MOB3A, TACC3, LPCAT1, NPBWR1, PLEK, GNS, STAT5B, LIMD2, FMC1-LUC7L2, DPEP2, SIGLEC5, ARHGAP45, CREM, IGSF6, PDE2A, HCLS1, ARHGAP15, SAMSN1, FCN1, IRAG1, POLR2M, NLRP12, TLR8, CST7, OPHN1, CXCR1, NUP35, STXBP2, ZNF184, FERMT3, ALOX5, PIK3AP1, VSIR, LRP10, MTRFR, CR1, ADGRE2, RASSF2, ZBED5, MIMS1, RBM12, PDLIM7, PICALM, FCER1G, CCR1, RECQL4, EVA1B, CYRIB, TXN2, ALOX5AP, RDX, SEC14L3, IFRD1, TLR4, PTPN6, JAML, SLC39A10, PLXNC1, IQGAP1, GAB2, PPDPF, PRMT1, DENND1C, MED19, PRR13, GPCPD1, FMNL1, RYK, TOM1, UBE2R2, DYSF, EVI2B, IER2, HIF1A, PLK3, ARRB2, WAPL, TMCC3, LTB, ARID3B, C19orf38, RNF19B, SUCLG2, RHOG, ASAP1, TAGAP, PHACTR1, PITPNM3, CSF2RB, EGR3, LZIC, HCK, CLNS1A, ZNF875, LILRB3, LRRC25, GMFG, CYTH4, GPSM3, PREX1, ZFAND1, PTPRJ, RPS27, GPR27, CRISPLD2, G0S2, PIM2, UNC13D, EVI2A, PFKFB3, ATG16L2, FCGR1A, CCL4, SEPTIN10, ACTL6A, ZDHHC18, GNG2, PHF21A, MYADM, RPS11, TREML4, SH2B1, PLAU

Column: jciinsight-10-196018-s218.xlsx-Baseline-Gene
Genes (357): LMTK2, ZSCAN26, THAP5, ISG20L2, RPS27L, LACTB, P2RY14, RPL15, UBE2D3, MRPL16, GK, AP4E1, RAB5C, DHRSX, VCPIP1, JAML, TRMO, NUP35, GPCPD1, CRYZ, PHB2, RFLNB, ZNF846, ST7, ZFP36, PTPRJ, PLEKHG5, ECSIT, ORM1, PCDH18, UHMK1, VPS39, SERP1, IL2RG, WAPL, GNAI2, ARID3A, WASHC3, VASP, ZNF202, PRMT1, SFTPD, SDHA, RHOA, MAP4K4, KLHL33, PTGS2, PECAM1, TPM3, PTAFR, UTP6, PCED1A, NAA30, PPP1R15A, MAGEH1, RPL5, SORT1, RPS3A, PKIA, DCAF8, OSM, EIF5B, TSTD1, GOLGA6L9, SMN2, RAB4B, CPPED1, AKAP10, NRAS, SH2B1, PGLYRP1, SIPA1L1, TSC22D4, CDV3, UBE2R2, HIBCH, MCTP1, SAYSD1, LRRK2, TEKTIP1, ACSL3, WDR62, SART3, SOD2, PRR13, KLC4, RCOR1, MTRFR, QPCT, ASTL, PBX2, FBXO9, GNS, RPH3A, GRINA, SERPINA1, PEX2, WWP2, ENTREP1, ERAL1, ZMPSTE24, CFL1, DHPS, NUFIP2, S100A12, RABL3, EHD1, TNFSF14, RPL38, REEP5, CD48, ZNF181, NRG2, C3, MICU1, LEPROT, YWHAG, PELO, SELENOI, PLA2G4F, TNFSF15, MME, OSBPL5, BRD2, CRLS1, COL28A1, NPIPB7, TSEN34, RPS12, TCF7, RPS27A, IER2, CWF19L2, SPNS1, LRP10, ALKBH6, SNRNP70, LFNG, CA12, CLEC4A, NFE2, RBM12, ITGB1BP1, GPR37, PIK3AP1, ZNF76, NDUFAF2, ADAM10, SELPLG, C1RL, GCA, RPL24, HASPIN, NAALADL2, RPL23A, RAC2, MYO3B, ATXN10, RYK, SHKBP1, SLC71A1, PIK3CD, PPP2CA, FAM220A, PLG, LASP1, SIK3, IL1A, EIF3G, VKORC1, SEC11A, NAP1L4, BUD13, ARID3B, EVA1B, ZFP36L1, TRAP1, ADORA2B, TCF7L2, ZFAND6, JAK3, HRH2, RPS11, INA, ZIK1, HCLS1, RAVER2, ZNF614, RRM2B, NDUFA11, ZNF879, MVP, POLR2M, WDR48, TLR8, ZNF7, MYO5B, MIMS1, CSRP2, NQO2, EIF2D, TGFB1, AKIRIN2, DPH5, MUC3A, RTN3, ICAM1, KHDRBS2, GPR84, SIGLEC9, TSTD2, TMEM134, ABTB1, IQGAP1, CMC4, ATL3, CUL2, GPHRB, RAC1, RAB8B, GAB3, NDUFB7, VAPA, FMC1-LUC7L2, GATAD2A, MBD2, DHRS4, ZFAND1, PHYH, NTPCR, LILRA1, TNFRSF8, C19orf38, PPDPF, SLC25A29, TP53INP2, MICAL1, RPL4, USP38, CCN5, TMEM8B, RMND1, IL33R, PTX3, PXN, ZFYVE21, EEF1D, PBXIP1, SUCLG2, C12orf57, PIGT, CAPZB, NR2C2AP, USP49, JAK1, ITGB2, KLK1, PHPT1, IDS, RGL4, UBA2, ADM, RHOG, RASGRP2, HPRT1, GRB10, TNF, NMU, CBL, SLF2, SPDYA, IRAG1, VNN2, ZNF576, TOR4A, BPHL, CAMK2D, BST1, CRTC1, PGGHG, SLC7A7, VPS54, MTHFS, WHRN, SNCA, IGF2, NLRC4, MAPK3, SLC1A5, INSL3, WBP2, PTBP3, RNASEK, UNK, PNPLA4, YBX1, SLC25A32, DPM2, R3HDM4, TET2, ATP6V0E1, SNX10, FUT7, BOD1, HDLBP, SLC39A10, ZBED5, HPSE, RPS27, SRPX2, LSAMP, CCDC92, CTSE, CDA, PLK3, GLS2, USP30, NOP10, MAP1LC3B, ATAT1, CREM, TCF7L1, LIG4, CLNS1A, HHEX, TOMM7, SEPTIN10, LRRC7, SPG21, CASP5, SIGLEC10, PADI2, STAT5A, LSP1, SSTR3, MAP2K3, EIF2A, PCDHGA5, FGF11, CLDN22, GLT1D1, C16orf89, ITM2A, MRPS25, ABHD14A, PICALM, ZNF69, ISOC2, GATM, DARS1, UXT, ZRANB2, PCBP1, TRIR, ACTL6A, RPS5, NAA60

Column: jciinsight-10-196018-s218.xlsx-6_mo-Gene
Genes (20): SUCLG2, RPS27, ABT1, CDH12, RECQL4, CFAP68, AP4E1, RPS11, PNPLA4, NQO2, LYLDT1, GATM, CTSE, RPS5, VCPIP1, NOL7, NDUFB8, SMN2, OCIAD1, RPL5

Column: jciinsight-10-196018-s218.xlsx-2_yr-Gene
Genes (818): GK, OXSR1, MOB1B, HLX, NLRP12, SIRPB2, TNFSF14, FERMT3, NABP1, MYADM, CBLL1, NLRC4, ICAM3, H2AC6, LACTB, ARNT, ZNF438, ZNF507, TNFAIP6, ATP6V0C, FUT7, RUBCNL, NDEL1, MRPS2, SIGLEC5, ZBED5, VNN2, CD164, R3HDM4, PGLYRP1, STK25, ZNF529, PLK3, FLOT1, ARHGEF1, SRSF6, USP15, SDHD, RPA1, ZMYM1, LCP1, SSTR3, SRRM1, ITGA5, SNRNP70, PRMT2IP, IRAK2, RGS18, LITAF, TEF, LACC1, MRPL16, ERMAP, AGAP2, RNF19B, PRR15, GATAD1, COPG1, DHX34, PTPRE, RCN3, SLC25A37, SMYD3, ARHGAP45, FOS, PCBP1, HIRIP3, LANCL1, FUT3, PITPNM3, ARHGEF26, CSF3R, TLR4, CAGE1, SLC5A9, PBX2, HHEX, CIC, SLC35A1, TP53RK, CD48, PTPN6, MIB1, FLT1, FFAR2, NFIB, SORBS3, ATP6V0E1, GABPB2, MYPN, PSTPIP1, PPP1R15A, LRRK2, MSN, ARID3B, BRME1, ROGDI, RAB8B, IFIT3, SNX10, C2CD5, MAOB, LPAR2, PEAK3, ZSWIM1, RASGRP4, KIAA1143, IFRD1, MYO9B, FCGR1A, RAB5C, UHMK1, AOAH, SAP25, TRANK1, GATM, CLEC4A, LMTK1, VKORC1, HINFP, CSGALNACT2, ELMO1, HSPA6, UBE2R2, PLIN4, DTNBP1, TYK2, EVA1B, FLII, AKIRIN2, ZNF680, SOWAHC, NDUFA5, UPK3BL1, SKIC3, NLRP3, HNRNPH2, FGL2, VEGFC, DNM2, RNASEK, SLC2A13, SEPTIN10, NIF3L1, CARD16, RNF130, JMJD1C, AMPD2, FCGR3B, CASP5, NDFIP2, PMVK, EGR3, FBRS, NUP133, HCK, BASP1, UBE2A, ARL2, USP22, PAMR1, APOBEC3A, REEP5, CSGALNACT1, ZNF791, ASTE1, INIP, GRINA, LDHD, RASGRP2, HK3, SIRPA, VPS9D1, CCR1, GIMAP4, ARHGAP30, SERINC1, PFKFB3, PLXNB2, JAML, IFITM1, H2BC12, FCER1G, ZNF782, NR4A3, PRR13, TM6SF1, LRRC25, SIRPB1, AIF1, MIMS1, LPCAT1, PRR14, SNX22, HCFC1R1, AP3M1, ABTB1, STAT6, MOB3A, LIPN, GMIP, STK10, ACTN1, GBP5, UAP1, TSC22D4, TRIM25, SPI1, TREM1, MYBPC3, ATG2A, SH2D3C, PPIF, SELPLG, MFNG, PHF21A, CENPP, KIF21B, LILRA6, GTF2IRD2B, EIPR1, PADI2, LILRB2, ZBTB11, IL4R, PLEKHO2, NTNG2, ZNF689, FAM117A, HIF1A, FBXW4, XRCC3, LRFN1, GRK2, CREB5, SCP2, PILRA, ZNF14, RAC2, ZNF772, GTF3A, TIMM10B, SIGLEC10, SCAMP1, FEM1B, APBB1IP, ITPRIP, PTAFR, THEMIS2, LILRA1, ZNF184, ASH2L, SH2B2, PTPRJ, ICAM1, IFITM3, MXD3, MCEMP1, NFS1, ACSL1, HRH2, HAL, VWA8, ZFP36L1, PRPF19, GRAMD1A, TAPBP, ARHGAP25, TMCC3, CD37, CBL, STAT5B, TOM1, VSIR, PRKD2, NUP214, PAQR6, ITGAV, UTP6, TNFSF13B, ZNF597, OXR1, IL1R2, CST7, FAM50A, SH3BGRL3, ELK1, FES, ORM1, TYROBP, CD109, DOK3, S100A11, ITGAL, DGAT2, ALOX5AP, RCSD1, DBP, ITGB2, ARAP1, DCTN4, CREM, S1PR4, SEC14L3, EPHB1, CXCR5, STXBP2, CORO1A, DOCK5, TERF1, NAMPT, TMEM119, RENBP, FGF14, RXYLT1, OPHN1, SLC15A3, GAPT, RBM12, NFAM1, SYNJ1, POLR1G, FCGR3A, KCNJ15, ADORA2A, PTGS2, CRTC1, FLI1, CCRL2, ADGRE2, LILRB3, PLEK, TFR2, CCL4, KIF5B, CLEC4D, UNC13D, ADM, TLR8, WEE1, ALDH6A1, MAST3, PLAUR, STARD7, FCAR, HCAR3, SLC7A7, GPR27, ZNF304, CCNT1, MCOLN1, NAIP, NLRP6, QPCT, SOD2, BRCA2, CPPED1, ZFAND1, BTNL9, PROK2, ELL, SEMA4D, AQP4, CEACAM4, TRAF3IP3, ZNF658, ACTR1B, NPTN, NCAPG2, SCARF1, ITGAX, IL2RG, C12orf76, H1-2, LRPAP1, ARHGAP9, LAPTM5, MDM2, MYO1F, LIMD2, NFE2, CDC50B, PRKDC, C19orf38, C3, EVI2A, TBXAS1, KCNJ16, COTL1, RNASE2, CSK, ITGAM, PPP1R35, LONP2, BMP6, LST1, GPR65, MRPS25, RGS19, GLS2, FYB1, UNK, NFKB2, PBXIP1, SIGLEC9, GAB3, C16orf89, C1orf162, TBX1, PLSCR4, ADGRE5, RASSF2, HILPDA, NRG4, POU2F2, NUDT21, TPM3, MYO7B, PRXL2A, CYTH4, CHST9, LILRA2, ZNF484, TXN2, TLR2, XPO6, PXN, IFIT2, API5, ALDOA, CZIB, POLK, S100A12, SYPL1, SBNO2, MNDA, PECAM1, NRROS, PPDPF, NCF4, ATF1, SCIN, RASSF3, KLC4, EFEMP1, BCL3, MED15, NPBWR1, ECSIT, ZFYVE21, GLOD4, ZFR, SLC24A4, ALOX5, MAP7D1, LARS1, FCGR2A, OXER1, TLN1, ZNF875, SASH3, RNF149, SLC2A3, IL18R1, PCMTD2, RCBTB1, GLIPR1, NCR1, PGGHG, LTB, RIN3, GPR84, CASS4, ADGRG3, EXO1, GAB2, SMCHD1, MEFV, DENND3, NAB1, IRAG1, OSCAR, PDE4B, NFYB, LIFR, CXCL16, MYD88, ZNF10, SHKBP1, REM2, CRTC2, GRIK4, PEX12, TNF, APOBR, PAPSS1, SLC25A12, CRY2, H2AX, IER2, FUS, TNFRSF8, XPO7, TCF7L1, RELT, LZIC, IGSF6, DENND5A, STAT5A, ZFP36, EPB41L1, CEACAM3, SLA, SCG3, EVI2B, CD68, TNFRSF1A, MME, EHBP1L1, CSF2RB, SIGLEC14, KLHL33, SCLT1, BIN2, SF3A1, SSH2, TAGLN2, MAP4K4, C6orf136, SLC12A6, PLAU, GLT1D1, CWF19L2, RTL8A, ADGRE1, CYTIP, TXNRD3, SRP9, IL10RA, ARAP3, DYSF, CSNK1G2, GNG5, PTPRC, NECAB2, ZNF518A, CXCL8, ATF2, CHAMP1, APOBEC3B, TNFSF15, PICALM, SELL, ZDHHC18, TCFL5, CR1, PPP1R18, VASP, NKRF, SLC66A3, INO80B, APPL1, ADAM19, PAG1, FPR1, AQP9, ZMAT1, HCLS1, GNAI2, PRAM1, GPR37, PARVG, ATG16L2, SPIB, SKIC8, CRYZ, PDE2A, GSTA2, MXD1, FCN1, TSTD2, RGS2, OCIAD1, BCL2A1, IRF7, ZNF568, SLC2A14, EDN1, SNX20, CA4, E4F1, ZEB2, CRISPLD2, LMNB1, INPP5D, TGFB1, CREB3L4, IKZF4, MMP25, SERPINA1, BAZ1A, LAT2, G3BP1, MLST8, RDX, EBAG9, CFL1, CYB5D2, SH3KBP1, FPR2, MAPK3, MUC3A, TRAPPC13, DENND1C, LATS1, LIN7A, OLR1, ZMYND11, IQCB1, CMC4, WBP2, SLC39A6, DOCK11, ASAP1, POLR2J, EIF4A1, CD14, CCN3, ATL2, CCL3L3, GPR132, FGD3, ANKRD13A, SLC23A1, KDM6B, ARHGAP15, ZNF112, RPS5, VPS54, JAK3, P2RX1, WAS, NFKBID, USP21, SPNS1, CHD1, NR1D2, MX2, PURA, LYST, C3AR1, ASB13, IGF2R, LBR, CPSF4L, MYH9, RBBP4, RBM12B, MED19, SLC11A1, EPS15L1, ZNF570, MAP3K21, IL20RA, FGR, PIM2, LRP10, MGAT4C, OSM, CD83, RASSF5, H3-3A, CLEC4E, SMARCE1, TMEM245, LSP1, EPHX1, DCK, RIOK2, TCIRG1, GNL2, ARRB2, JAK1, KPNB1, RARA, ARHGAP4, H2BC4, LILRA5, CSRNP1, ADGRE3, LCP2, DOCK2, LNX2, DSC2, KIAA1191, BOD1, MED20, RRAS2, LSM11, ABCA7, XKR8, RRN3, C5AR1, NOP10, TNFRSF10C, ZNF25, PRMT3, CXCR1, OLIG2, CAPZB, SNCA, TACC3, ZIK1, SAMSN1, CCL4L2, CD93, ZNF181, MBOAT7, MXRA7, RFLNB, ADAM8, CNN2, NRGN, PTX3, ARID3A, PCBD2, LASP1, CCL3, GPCPD1, TAF10, NLRP1, ZYX, GNG2, ARL14EP, MDH2, PDLIM7, TCEA1, ETAA1, PIK3AP1, CKMT1A, PHACTR1, TSPAN11, MVP, INSL3, GPSM3, ZNF765, MFAP4, NINJ1, DENND2B, CXCR2, PLPPR2, P2RY8, CD300A, CXCR4, ARB2A, IL18RAP, CDA, CDKN2D, CYRIB, RHOG, NFX1, IQSEC2, SYT5, TREML4, ZNF770, HPGD, IFITM2, TRAP1, NCF1, DPEP2, SUCLG2, CTSE, ARHGAP5, TMEM8B, MAP1LC3B, FMNL1, CSRP2, P2RY13, FTO, TNFSF8, CFAP68, BEST1, MARK2, WIPF1, PIK3R5, RGL4, PIK3CD, TREML2, SERPING1, GCA, SVBP, CD53, SRGN, PREX1, RGS5, GLUD1, TSEN34, TAGAP, IVNS1ABP, TNFRSF1B, ZNF717, MIGA1, HIBADH, ZNF543, G0S2, FOXG1, OARD1, SLC1A5, RPS27, GMFG, TLE4, PLXNC1, IQGAP1, MPP1, PADI4, NUP35, SH3BP1, YPEL3
